Paper: PMC6507366
Source: Rummagene, which extracts columns of genes from supplementary tables. Genes are given as human symbols even where the study used another organism, and not in the table's order.

Column: ol-17-06-4985.nxml--Gene
Caption: et al (23), PAX3 expression was identified to be significantly associated with SOX10 (r=0.806; **Table II**)  Co-expression analysis of PAX3 using OncominePAX3SOX10TYREDNRBTNFRSF14SOX5SNCASLC45A2AP1S2LZTS1MLANAMITFSRPXBNC2
Genes (14): AP1S2 BNC2 EDNRB LZTS1 MITF MLANA PAX3 SLC45A2 SNCA SOX10 SOX5 SRPX TNFRSF14 TYR
